Paper: PMC13568652
Gene lists read by software from the paper's tables and supplementary files (Rummagene). Names were converted to human gene symbols, whatever the organism studied; row order is not kept.

Column: v1.xml-Table_2-Gene
Genes (11): BGLAP AKT1 RUNX2 SOX9 MAPK3 CXCL1 CXCL12 GAPDH CXCR4 CYBB LYN
